Paper: PMC7103483
Source: Rummagene, which extracts columns of genes from supplementary tables. Genes are given as human symbols even where the study used another organism, and not in the table's order.

Column: v1.xml-Table_3-Gene
Genes (5): CACNA1B, CACNA2D1, CACNA2D3, CACNA2D4, CACNG2
